Source: Rummagene, which extracts columns of genes from supplementary tables. Genes are given as human symbols even where the study used another organism, and not in the table's order.

Genes (36): ANLN, ATAD2, ATAD5, BARD1, BRCA1, BRCA2, CENPE, CENPI, CENPK, CHAF1B, CIP2A, CLSPN, E2F7, ESCO2, EXO1, FAM111B, FOXM1, INCENP, KIF11, KIF14, KIF20B, KNL1, KNTC1, MAD2L1, POLQ, RAD51AP1, RBL1, RFC5, SACK1D, SMC2, SPDL1, TIMELESS, TOP2A, TPX2, XRCC2, ZNF367
Column: 12957_2022_2877_MOESM21_ESM.doc-4-Table_S5_The_correlation_between_BRIP1_and_other_genes_of_ACC_from_the_TCGA_database

Genes (197): ARHGAP11A, ARHGAP11B, ASF1B, ASPM, ATAD2, ATAD5, AURKA, AURKB, BIRC5, BLM, BRCA1, BRCA2, BUB1, BUB1B, CCNA2, CCNB2, CCNE2, CDC25C, CDC6, CDC7, CDCA2, CDCA5, CDCA8, CDK1, CDKN3, CENPA, CENPE, CENPF, CENPI, CENPK, CENPL, CENPO, CENPU, CEP152, CEP55, CEP76, CEP78, CHAF1B, CHEK1, CIP2A, CIT, CKAP2L, CKAP5, CLSPN, CSE1L, DBF4, DCLRE1B, DEK, DEPDC1, DEPDC1B, DIAPH3, DLGAP5, DNA2, DNMT1, DONSON, DSCC1, DTL, E2F1, E2F7, ECT2, EME1, ERCC6L, ESCO2, EXO1, EZH2, FAM111B, FANCA, FANCB, FANCC, FANCG, FANCI, FANCM, FBXO45, FBXO5, FEN1, FIGNL1, FOXM1, GAS2L3, GATC, GINS1, GMPS, GTSE1, HASPIN, HELLS, HJURP, HMMR, INCENP, IQGAP3, KIF11, KIF14, KIF15, KIF18A, KIF18B, KIF20A, KIF20B, KIF23, KIF24, KIF2C, KIF4A, KIFC1, KNL1, KNTC1, KPNA2, LIN9, LMNB1, LMNB2, LRR1, MAD2L1, MASTL, MCM10, MCM2, MCM4, MCM6, MCM7, MCM8, MELK, MIS18BP1, MKI67, MMS22L, MPHOSPH9, MTBP, MYBL2, NCAPD2, NCAPD3, NCAPG, NCAPG2, NCAPH, NDC1, NDC80, NEDD1, NEIL3, NEK2, NEMP1, NOP53, NSD2, NUP155, NUP205, NUP62CL, NUP85, NUSAP1, OIP5, ORC1, PIMREG, PLK1, PLK4, POLA1, POLA2, POLD1, POLE, POLE2, POLQ, PRC1, PRIM1, PRIM2, PRR11, PSMC3IP, RACGAP1, RAD51AP1, RAD54L, RBL1, RFC3, RFC4, RFWD3, RMI1, RRM2, SASS6, SGO2, SKA1, SKA3, SLF1, SMC2, SMC4, SPAG5, SPC24, SPC25, SPDL1, STIL, SUV39H2, TCF19, TEX30, TIMELESS, TMPO, TOP2A, TOPBP1, TPX2, TROAP, TTK, TYMS, UHRF1, USP1, WDHD1, WDR62, WDR76, XPO5, XRCC2, ZNF367, ZWINT
Column: 12957_2022_2877_MOESM21_ESM.doc-5-Table_S6_The_correlation_between_BRIP1_and_other_genes_of_BLCA_from_the_TCGA_database

Genes (190): AGTRAP, AMER1, ANAPC1, ANKRD40, ARHGAP11A, ARHGAP11B, ASPM, ATAD2B, ATAD5, ATP6V0D1, BLM, BOK, BPTF, BRCA1, BRCA2, BUB1, BUB1B, CASP8AP2, CBX1, CCP110, CD151, CD63, CDC25A, CDC6, CDK12, CDK2, CEBPB, CENPF, CENPI, CENPO, CEP152, CEP192, CEP295, CEP78, CEP95, CEP97, CHAF1A, CHAF1B, CIT, CKAP2L, CLSPN, CNTLN, CPAP, CPSF6, CRIP2, CST3, CYB5R1, DCAF1, DCAF7, DDX46, DEK, DHX33, DHX9, DIAPH3, DNMT1, DONSON, DTL, E2F7, ECT2, ELAVL1, EME1, ERCC6L2, ESPL1, EXO1, FAM161A, FANCB, FANCC, FANCD2, FANCI, FKBP2, FOXM1, GEN1, GMPS, GNPTG, GSTK1, HASPIN, HAUS6, HELLS, HELZ, HNRNPR, INTS2, IREB2, KANSL3, KAT7, KHSRP, KIF11, KIF14, KIF15, KIF18B, KIF23, KIF24, KIF4A, KLHL11, KNL1, KNTC1, KPNA2, KPNB1, LHPP, LMNB1, LMNB2, MAGEE1, MCM3, MCM6, MCM8, MED13, MMS22L, MSH6, MSI2, MSRB2, MTBP, MTMR4, NCAPD2, NCAPG2, NCAPH, NDC80, NEMP1, NHERF2, NOL11, NUP153, NUSAP1, PDZK1IP1, PHC3, PHF6, PLK4, POLA1, POLD4, POLQ, PPM1D, PRC1, PRR11, PSIP1, PSMC3IP, PYGO1, RAD51C, RBL1, RBM12, RFWD3, RFX7, RIF1, RPA1, RRAS, SACK1D, SCML2, SELENOW, SENP1, SERTAD1, SGO1, SIN3A, SKP2, SMC1A, SMC2, SMC4, SMC5, SMC6, SMCHD1, SPAG5, SRSF1, SUGP2, SUZ12, TAF1, TCF19, TET1, TET3, TIMELESS, TLK2, TMEM219, TMEM97, TMPO, TOP2A, TOPBP1, TPX2, TRA2B, TRIM37, TTC21B, TUBGCP4, TYMS, UBXN7, UHRF1, USP13, USP37, VASP, VWA1, XPO1, XRCC2, ZBTB33, ZNF326, ZNF367, ZNF507, ZNF519, ZNF711
Column: 12957_2022_2877_MOESM21_ESM.doc-6-Table_S7_The_correlation_between_BRIP1_and_other_genes_of_LUSC_from_the_TCGA_database

Genes (179): ALS2CL, ANKRD40, ANLN, ARHGAP11A, ASPM, ATAD2, ATAD5, AURKA, AURKB, BIRC5, BLM, BUB1, BUB1B, CCNA2, CCNB1, CCNB2, CCNE2, CDC20, CDC25C, CDC27, CDC45, CDC6, CDC7, CDCA5, CDCA7, CDCA8, CDK1, CENPA, CENPE, CENPF, CENPI, CENPL, CENPM, CENPN, CENPO, CENPW, CEP55, CEP76, CHEK1, CHRNA5, CIT, CKAP2L, CLSPN, CLU, CNTLN, DCAF7, DEPDC1, DEPDC1B, DGKE, DLGAP5, DNA2, DONSON, DTL, DTX4, E2F1, E2F7, E2F8, ECT2, ERCC6L, ESCO2, EXO1, FANCI, FBXO5, FEN1, GAS2L3, GINS1, GINS2, GMNN, GPSM2, H2AX, HASPIN, HAUS8, HELLS, HMGB2, ILF2, INTS2, KIF11, KIF14, KIF15, KIF18A, KIF20A, KIF23, KIF2C, KIF4A, KIF4B, KIFC1, KLHL11, KNL1, KNTC1, KPNA2, LIN54, MAD2L1, MASTL, MCM10, MCM2, MCM3, MCM4, MCM6, MED13, MELK, METTL2B, MMS22L, MND1, MRPL27, MSH6, MTFR2, MYBL2, NCAPH, NDC80, NEIL3, NEK2, NUF2, NUSAP1, OIP5, ORC1, PARPBP, PBK, PCLAF, PCNA, PIMREG, PLK4, POLA2, POLG, POLQ, PPM1D, PRC1, PRIM1, PRIM2, PRPSAP1, PTTG1, PTTG2, RACGAP1, RAD51, RAD51C, RAD54L, RBL1, RFC4, RMI2, RRM2, RTKN2, SACK1D, SCAI, SENP5, SKA1, SKA2, SKA3, SLF1, SMC2, SMC4, SMG8, SPAG5, SPC25, SRSF12, STIL, STMN1, SUMO2, SUPT4H1, SUV39H2, TADA2A, TCF19, TIMELESS, TK1, TMPO, TOP2A, TPT1, TPX2, TRIM37, TTF2, TTK, TUBA1B, TUBD1, TYMS, UBE2C, UBE2T, UHRF1, WDHD1, WDR5, WDR76, ZWINT
Column: 12957_2022_2877_MOESM21_ESM.doc-7-Table_S8_The_correlation_between_BRIP1_and_other_genes_of_OV_from_the_TCGA_database; 12957_2022_2877_MOESM21_ESM.doc-9-Table_S10_The_correlation_between_BRIP1_and_other_genes_of_UCEC_from_the_TCGA_database

Genes (54): ASF1B, ATAD2, ATAD5, BRCA2, BUB1, CCNE2, CDC45, CDC6, CDK2, CENPK, CLSPN, DDIAS, DNMT1, DTL, E2F7, ERCC6L, ESCO2, EXO1, FAM111B, FANCA, FANCD2, FANCI, GINS1, GINS4, HELLS, KIF11, KNL1, KNTC1, LMNB1, MCM10, MCM4, MCM6, MELK, MMS22L, NCAPG2, NUSAP1, ORC1, PLK4, POLQ, PRC1, RAD51, RAD51AP1, STIL, TCF19, TIMELESS, TOP2A, TOPBP1, TYMS, UHRF1, WDHD1, WDR76, XRCC2, ZNF367, ZWILCH
Column: 12957_2022_2877_MOESM21_ESM.doc-8-Table_S9_The_correlation_between_BRIP1_and_other_genes_of_THCA_from_the_TCGA_database

Genes (197): ANLN, ARHGAP11A, ARHGAP11B, ASF1B, ASPM, ATAD2, ATAD5, AURKA, BARD1, BIRC5, BLM, BPTF, BRCA2, BUB1, BUB1B, CCNA2, CCNB2, CCNE2, CDC25A, CDC25C, CDC45, CDC6, CDC7, CDCA2, CDCA5, CDCA8, CDK1, CDK2, CENPA, CENPE, CENPF, CENPI, CENPK, CENPL, CENPO, CENPU, CEP152, CEP55, CHAF1B, CHEK1, CIP2A, CIT, CKAP2L, CKAP5, CLSPN, DCAF7, DEPDC1, DEPDC1B, DHX9, DIAPH3, DLGAP5, DNA2, DONSON, DSCC1, DSN1, DTL, E2F1, E2F2, E2F7, E2F8, ECT2, EME1, ERCC6L, ESCO2, ESPL1, EXO1, EZH2, FAM111B, FANCA, FANCB, FANCD2, FANCI, FBXO45, FBXO5, FEN1, FOXM1, GAS2L3, GEN1, GINS1, GINS3, GNA13, GTSE1, HASPIN, HELLS, HELZ, HJURP, HMMR, INCENP, INTS2, IQGAP3, KIF11, KIF14, KIF15, KIF18A, KIF18B, KIF20A, KIF20B, KIF21A, KIF23, KIF2C, KIF4A, KIFC1, KNL1, KNTC1, KPNA2, LMNB1, MAD2L1, MASTL, MCM10, MCM2, MCM4, MCM6, MCM8, MDC1, MED13, MELK, METTL2A, MKI67, MMS22L, MPHOSPH9, MSH2, MSH6, MTMR4, NCAPG, NCAPG2, NCAPH, NDC80, NEIL3, NEK2, NEMP1, NOL11, NUF2, NUP153, NUP155, NUP205, NUSAP1, ORC1, PARPBP, PBK, PIMREG, PLK1, PLK4, POLA1, POLQ, PPM1D, PRC1, PRIM1, PRR11, PSMD12, RACGAP1, RAD51, RAD51AP1, RAD54B, RAD54L, RBL1, RFC5, RFWD3, RRM1, RRM2, RUMY1, SACK1D, SGO1, SGO2, SHCBP1, SKA1, SKA2, SMC1A, SMC2, SMC4, SMG8, SPAG5, SPC24, SPC25, STIL, TCF19, TIMELESS, TLK2, TMPO, TNFSF12, TOP2A, TOPBP1, TPX2, TRIM37, TRIP13, TTK, TUBD1, TYMS, UHRF1, USP1, WDHD1, WDR62, WDR76, XPO1, XRCC2, ZNF367, ZWILCH, ZWINT
Column: 12957_2022_2877_MOESM21_ESM.doc-10-Table_S11_The_correlation_between_BRIP1_and_other_genes_of_BRCA_from_the_TCGA_database

Genes (166): AGL, ANLN, APPBP2, ARHGAP11A, ARHGAP11B, ASPM, ATAD5, BCLAF1, BLM, BRCA1, BUB1, BUB1B, C2orf69, CAND1, CASP8AP2, CCAR1, CCDC15, CCDC18, CCDC43, CCP110, CDC27, CDC6, CDC7, CDK2, CENPE, CEP120, CEP152, CEP295, CEP78, CEP97, CHD1, CHEK1, CIP2A, CKAP2L, CLSPN, CLTC, CNOT6, DCAF16, DCAF17, DDIAS, DDX46, DENND4A, DEPDC1, DIS3L, DNA2, DPP8, DTL, E2F7, ETAA1, EXO1, FANCI, FANCM, FAR1, FBXO5, GEN1, GTF2H3, GUF1, HAUS3, HAUS6, HELLS, HELZ, HPS5, INTS2, IREB2, KIF11, KIF14, KIF18A, KIF20B, KIF23, KIF27, KNL1, KNTC1, KPNB1, LARP4, LRRC58, LRRC8B, MASTL, MATR3, MCM10, MCM6, MED1, MED13, METTL14, MMS22L, MPHOSPH9, MRPL19, MSH2, MSH6, NAA25, NCAPG, NEDD1, NEK4, NEMP1, NOL11, NPAT, NPEPPS, NUFIP2, NUP107, NUP155, NUP50, NUSAP1, OTUD4, PDS5A, PHIP, PKN2, PLK4, PMS1, POLD3, POLQ, PPAT, PPM1D, PPP4R2, PSIP1, PSMD12, PTAR1, RAPGEF6, RFC1, RFX7, RIF1, RPS6KB1, RRM1, S100PBP, SASS6, SAXO6, SELENOI, SENP1, SKA2, SLC4A7, SLF1, SMAD5, SMC2, SMC4, SMC5, SPDL1, SREK1, SSX2IP, STIL, STXBP4, SUZ12, TASOR2, TCERG1, THUMPD1, TLK2, TMPO, TNPO1, TOP2A, TOPBP1, TRIM37, TRPM7, U2SURP, UBE3A, USP1, VPS13C, WDHD1, WDR36, XPO1, YTHDC2, ZBTB11, ZCCHC8, ZFP91, ZGRF1, ZMYM1, ZNF180, ZNF367, ZNF770, ZWILCH
Column: 12957_2022_2877_MOESM21_ESM.doc-11-Table_S12_The_correlation_between_BRIP1_and_other_genes_of_COAD_READ_from_the_TCGA_database

Genes (200): ALG10, ANAPC1, ANLN, ARHGAP11A, ARHGAP11B, ASPM, ATAD2, ATAD5, BARD1, BLM, BRCA1, BRCA2, BUB1, BUB1B, CAND1, CCDC107, CCDC138, CCNE2, CCSAP, CDC27, CDC45, CDC6, CDC7, CDCA2, CDK1, CDK12, CENPE, CENPF, CENPI, CENPO, CEP128, CEP152, CEP78, CEP85, CHAF1A, CHAF1B, CIP2A, CIT, CKAP2L, CKAP5, CLSPN, COX7A1, CST3, CTDSPL2, DCLRE1A, DDIAS, DEPDC1, DHX9, DLGAP5, DNA2, DNMT1, DTL, E2F2, E2F7, ECT2, ERCC6L, ESCO2, ESPL1, EXO1, EZH2, FAM111B, FANCA, FANCB, FANCD2, FANCI, FANCM, FBXO5, FIGNL1, FIRRM, G3BP1, GEN1, GINS3, GMPS, GTF2H3, GTF3C4, GTSE1, HASPIN, HAUS6, HELLS, HNRNPU, HROB, ILF3, INCENP, INTS2, INTS7, KIF11, KIF14, KIF15, KIF18A, KIF18B, KIF20B, KIF23, KIF24, KIF4A, KIF4B, KNL1, KNTC1, KPNA2, KPNB1, L2HGDH, LTC4S, MCM10, MCM2, MCM4, MCM6, MED13, MELK, MKI67, MMS22L, MPHOSPH9, MSH2, MSH6, MTBP, MYL6, MYO19, NCAPD2, NCAPD3, NCAPG, NCAPG2, NCAPH, NDC1, NEDD1, NEMP1, NOL11, NSD2, NUP107, NUP155, NUP160, NUP188, NUP205, NUP50, NUSAP1, ORC1, ORC6, PALB2, PARPBP, PDS5A, PLK4, POLA1, POLE, POLQ, PPAT, PPP1R14A, PRC1, PRIM1, PRIM2, PRKDC, PRR11, PSMD12, QTRT2, R3HDM1, RACGAP1, RAD51AP1, RAD54L, RBL1, RBM12, RFC5, RFWD3, RIF1, RMI1, RRAS, RRM1, RRM2, RTTN, SASS6, SELENOI, SELENOM, SGO2, SHCBP1, SLF1, SMC2, SMC4, SPAG5, SRSF1, STIL, SUPT16H, SUZ12, TBC1D31, TEX10, TICRR, TIMELESS, TMEM150A, TOP2A, TOPBP1, TRIM37, TTF2, TTK, TUBGCP4, UHRF1, USP1, UTP20, WDHD1, WDR62, WDR76, XPO1, XRCC2, ZGRF1, ZNF280C, ZNF367, ZWILCH
Column: 12957_2022_2877_MOESM21_ESM.doc-12-Table_S13_The_correlation_between_BRIP1_and_other_genes_of_ESCA_with_STAD_from_the_TCGA_database

Genes (147): ARHGAP11A, ASF1B, ASPM, ATAD2, AURKA, AURKB, BIRC5, BORA, BRCA2, BUB1, BUB1B, CCNA2, CCNB1, CCNB2, CCNE2, CCNF, CDC20, CDC25A, CDC25C, CDC45, CDC6, CDC7, CDCA3, CDCA8, CDK1, CDKN3, CENPA, CENPE, CENPF, CENPI, CENPN, CENPU, CEP55, CHAF1A, CHEK1, CKS1B, CSE1L, CTPS1, DBF4, DEPDC1, DHX15, DLGAP5, DSN1, DTL, ECT2, ERCC6L, ESPL1, EXO1, EXOSC9, EZH2, FANCI, FEN1, FOXM1, GINS1, GINS2, H2AZ1, HMGB2, HMMR, ILF2, INTS7, KIF11, KIF14, KIF15, KIF18A, KIF20A, KIF23, KIF2C, KIF4A, KIFC1, KNTC1, KPNA2, LMNB1, MAD2L1, MCM10, MCM2, MCM3, MCM4, MCM6, MCM7, MELK, MKI67, MSH2, MSH6, MYBL2, NCAPG, NCAPG2, NCAPH, NDC80, NEIL3, NEK2, NONO, NUSAP1, OIP5, ORC6, PARPBP, PBK, PCLAF, PCNA, PHTF2, PLK1, PLK4, POLA2, POLE, POLQ, PRC1, PRIM1, RACGAP1, RAD1, RAD51, RAD51AP1, RFC3, RFC4, RFC5, RNASEH2A, RRM1, SKA1, SKP2, SMC2, SMC4, SNRPD1, SPAG5, SPC25, SPDL1, SRPK1, SRSF1, SRSF10, SRSF2, SRSF3, STIL, SUV39H2, TACC3, TIMELESS, TMPO, TOP2A, TPX2, TRA2B, TRIP13, TROAP, TTK, TYMS, UBE2C, VRK1, WDHD1, WDR76, XRCC5, ZWILCH, ZWINT
Column: 12957_2022_2877_MOESM21_ESM.doc-13-Table_S14_The_correlation_between_BRIP1_and_other_genes_of_GBM_from_the_TCGA_database

Genes (107): ANLN, ARHGAP11A, ASF1B, ASPM, ATAD2, ATAD5, BLM, BRCA1, BRCA2, BUB1, BUB1B, CCDC88A, CCNA2, CCNB2, CCNE2, CDC25C, CDC45, CDC6, CDCA5, CDCA7, CDCA8, CDK1, CENPA, CENPE, CENPF, CENPK, CENPU, CEP55, CKAP2, CKAP2L, CLSPN, DEPDC1, DLGAP5, DTL, E2F2, E2F7, E2F8, EME1, ERCC6L, ESCO2, EXO1, EZH2, FAM111B, FANCA, FANCI, FOXM1, GINS1, GINS4, GTSE1, HASPIN, HJURP, HMMR, IQGAP3, KIF11, KIF14, KIF15, KIF18A, KIF18B, KIF20A, KIF20B, KIF2C, KIF4A, KIFC1, LMNB1, MAD2L1, MCM10, MELK, MKI67, NCAPG, NCAPG2, NCAPH, NEIL3, NEK2, NEMP1, NUF2, NUSAP1, OIP5, ORC1, PBK, PCLAF, PKMYT1, PLK1, PLK4, POLQ, PRC1, PRR11, RACGAP1, RAD51, RAD51AP1, RRM2, RUMY4, SGO2, SKA1, SKA3, SLF1, STIL, STK4, TOP2A, TOPBP1, TPX2, TTK, TYMS, UHRF1, WDHD1, WDR76, XRCC2, ZWINT
Column: 12957_2022_2877_MOESM21_ESM.doc-14-Table_S15_The_correlation_between_BRIP1_and_other_genes_of_KIRC_from_the_TCGA_database

Genes (196): ANXA7, ARHGAP11A, ARHGAP11B, ASF1B, ASPM, ATAD2, ATAD5, AURKA, AURKB, BIRC5, BRCA2, BUB1, BUB1B, CCDC15, CCNA2, CCNB1, CCNB2, CDC20, CDC25A, CDC25C, CDC45, CDC6, CDCA2, CDCA3, CDCA4, CDCA5, CDCA8, CDK1, CDKN3, CDT1, CENPA, CENPE, CENPF, CENPH, CENPI, CENPK, CENPL, CENPM, CENPN, CENPO, CENPU, CENPW, CEP152, CEP55, CHAF1A, CHEK1, CHEK2, CIP2A, CKAP2, CKAP2L, CKS2, CLSPN, DBF4, DEPDC1, DEPDC1B, DLGAP5, DNMT1, DSN1, DTL, E2F1, E2F2, E2F7, E2F8, ECT2, EME1, ERCC6L, ESCO2, ESPL1, EXO1, EZH2, FAM111B, FANCA, FANCC, FANCD2, FANCI, FBXO5, FEN1, FOXM1, GAS2L3, GEN1, GINS1, GINS2, GINS4, GTSE1, HASPIN, HAUS8, HELLS, HJURP, HMMR, IQGAP3, KIF11, KIF14, KIF15, KIF18A, KIF18B, KIF20A, KIF20B, KIF23, KIF2C, KIF4A, KIFC1, KNL1, KNTC1, KPNA2, LMNB1, LMNB2, MAD2L1, MCM10, MCM2, MCM4, MCM6, MCM8, MELK, MKI67, MND1, MTFR2, MYBL2, NCAPG, NCAPG2, NCAPH, NDC80, NEIL3, NEK2, NEMP1, NUF2, NUSAP1, OIP5, ORC1, ORC6, PARPBP, PBK, PCLAF, PIMREG, PKMYT1, PLK1, PLK4, POC1A, POLA2, POLE, POLE2, POLQ, PRC1, PRR11, PTTG1, RACGAP1, RAD51, RAD51AP1, RAD54L, RBL1, RECQL4, RFC3, RFC4, RFWD3, RMI2, RRM2, RTKN2, RUMY2, RUMY4, SACK1D, SDC1, SGO1, SGO2, SHCBP1, SKA1, SKA3, SMC2, SMC4, SPAG5, SPC24, SPC25, STIL, TACC3, TBC1D31, TCF19, TIMELESS, TK1, TMPO, TONSL, TOP2A, TOP3A, TPX2, TRAIP, TRIM24, TRIP13, TROAP, TTK, TYMS, UBE2C, UBE2T, WDHD1, WDR62, WDR76, XRCC2, ZNF367, ZWILCH, ZWINT
Column: 12957_2022_2877_MOESM21_ESM.doc-15-Table_S16_The_correlation_between_BRIP1_and_other_genes_of_LGG_from_the_TCGA_database

Genes (195): ANLN, ARHGAP11A, ARHGAP11B, ASF1B, ASPM, ATAD2, ATAD5, AURKA, AURKB, BARD1, BIRC5, BLM, BRCA1, BRCA2, BUB1, BUB1B, CCDC18, CCNA2, CCNB1, CCNB2, CCNE1, CCNF, CDC20, CDC25A, CDC25C, CDC27, CDC45, CDC6, CDC7, CDCA2, CDCA5, CDCA8, CDK1, CDK2, CENPA, CENPE, CENPF, CENPI, CENPK, CENPO, CEP55, CHAF1A, CHAF1B, CHEK1, CIP2A, CKAP2L, CLSPN, CST3, DBF4B, DEPDC1, DEPDC1B, DIAPH3, DLGAP5, DNMT1, DONSON, DSCC1, DTL, E2F1, E2F2, E2F7, E2F8, ECT2, EFTUD2, EME1, ERCC6L, ESCO2, ESPL1, EXO1, EZH2, FAM111B, FANCB, FANCD2, FANCI, FBXO45, FBXO5, FEN1, FIGNL1, FOXM1, GEN1, GINS1, GINS3, GINS4, GMPS, GTSE1, HASPIN, HELLS, HJURP, HMMR, INCENP, IQGAP3, KIF11, KIF14, KIF15, KIF18A, KIF18B, KIF20A, KIF20B, KIF23, KIF24, KIF2C, KIF4A, KIFC1, KNL1, KNTC1, KPNA2, KPNB1, LMNB1, LMNB2, MAD2L1, MASTL, MCM10, MCM2, MCM3, MCM4, MCM6, MCM7, MCM8, MELK, MKI67, MMS22L, MSH2, MSH6, MTBP, MTFR2, MYBL2, MYO19, NCAPD2, NCAPD3, NCAPG, NCAPG2, NCAPH, NDC1, NDC80, NEK2, NEMP1, NOL11, NUF2, NUP155, NUP205, NUSAP1, ORC1, ORC6, PIMREG, PKMYT1, PLK1, PLK4, POLE, POLQ, PRC1, PRIM1, PRR11, PSMC3IP, RACGAP1, RAD51, RAD51AP1, RAD54L, RBL1, RFC4, RRM1, RRM2, RUMY1, RUMY2, RUMY4, SACK1D, SASS6, SGO1, SGO2, SHCBP1, SKA1, SKA3, SKP2, SMC2, SPAG5, SPC24, SPC25, STIL, SUZ12, TACC3, TCF19, TIMELESS, TOP2A, TOPBP1, TPX2, TRAIP, TRIP13, TROAP, TTK, TYMS, UHRF1, WDHD1, WDR62, WDR76, XRCC2, ZNF367, ZWINT
Column: 12957_2022_2877_MOESM21_ESM.doc-16-Table_S17_The_correlation_between_BRIP1_and_other_genes_of_LUAD_from_the_TCGA_database

Genes (120): ANKIB1, ANLN, ARHGAP11A, ARHGAP11B, ASPM, ATAD5, BLM, BRCA1, BRCA2, BRWD3, BUB1, BUB1B, CCNA2, CDCA2, CDK13, CENPE, CENPF, CENPL, CEP128, CEP55, CEP97, CIP2A, CIT, CKAP2L, CLSPN, CTDSPL2, CXADR, DDIAS, DEPDC1B, DIAPH3, DLGAP5, DTL, E2F2, E2F7, ECT2, ERCC6L, ESCO2, ESPL1, EXO1, FANCI, FANCM, FIGNL1, GAS2L3, GINS1, GPATCH11, HAUS6, HEATR1, HELLS, HMMR, ICE1, INCENP, KIF11, KIF14, KIF15, KIF18A, KIF20B, KIF23, KIF4A, KLHDC10, KNL1, KNTC1, LMNB1, LNPK, MCM10, MCM4, MED13, MELK, MKI67, MRE11, NCAPG, NCAPG2, NCAPH, NDC1, NEIL3, NSD1, NUP155, NUP205, NUSAP1, ORC1, PARPBP, PHF6, PLK4, POLA1, POLQ, PRR11, RACGAP1, RASA2, RBL1, RC3H2, RNF169, RRM2, RSBN1L, RSF1, SENP1, SGO1, SGO2, SKA1, SKP2, SMC2, SMC4, SMC6, TMPO, TNPO3, TOP2A, TOPBP1, TOR1AIP2, TPX2, UHRF1, USP37, WDHD1, WDR76, XRCC2, ZMYM1, ZNF107, ZNF367, ZNF619, ZNF623, ZNF675, ZNF81, ZNF829
Column: 12957_2022_2877_MOESM21_ESM.doc-17-Table_S18_The_correlation_between_BRIP1_and_other_genes_of_PRAD_from_the_TCGA_database

Genes (157): ARHGAP11A, ASPM, ATAD2, ATAD5, BARD1, BRCA1, BRCA2, BUB1, BUB1B, BUB3, C4orf46, CCDC138, CCNA2, CCNE2, CDC45, CDC6, CDC7, CDCA2, CDK1, CENPE, CENPF, CENPI, CENPK, CEP78, CEP85, CHAF1B, CHEK1, CIP2A, CIT, CKAP2L, CKAP5, CLSPN, CPSF6, CSTF3, DBF4, DCLRE1A, DDIAS, DEK, DEPDC1, DEPDC1B, DHX15, DHX9, DLGAP5, DNA2, DNMT1, DTL, E2F7, E2F8, ECT2, ERCC6L, ESCO2, EXO1, EZH2, FAM111B, FANCB, FANCD2, FANCI, FANCM, FBXO5, FEN1, GEN1, GINS3, GUF1, HELLS, HMMR, HNRNPR, INTS2, INTS7, KIF11, KIF14, KIF15, KIF18A, KIF20B, KIF23, KIF4A, KNL1, KNTC1, KPNB1, MAD2L1, MCM10, MCM4, MCM6, MELK, MKI67, MMS22L, MPHOSPH9, MSH2, NAA25, NASP, NCAPD3, NCAPG, NCAPG2, NCAPH, NDC1, NEDD1, NOL11, NSD2, NUP107, NUP205, NUP50, NUP58, NUSAP1, ORC1, ORC6, PARPBP, PBK, PCNA, PDS5A, PLK4, PMCH, POLA1, POLE, POLE2, POLQ, PPAT, PRC1, PRIM1, PRIM2, PSMD12, PTGES3, RACGAP1, RAD51AP1, RAD54L, RBL1, RFC3, RFC5, RFWD3, RMI1, RRM1, RRM2, SASS6, SELENOM, SLF1, SMC2, SMC4, SRPK1, SRSF1, SRSF2, SRSF3, STIL, SUZ12, TICRR, TIMELESS, TMPO, TOPBP1, TTF2, TTK, TYMS, UHRF1, USP1, WDHD1, WDR76, XPO1, XRCC2, ZGRF1, ZNF367, ZWILCH
Column: 12957_2022_2877_MOESM21_ESM.doc-18-Table_S19_The_correlation_between_BRIP1_and_other_genes_of_STAD_from_the_TCGA_database

Paper: PMC10010046
